Gene lists read by software from the paper's tables and supplementary files (Rummagene). Names were converted to human gene symbols, whatever the organism studied; row order is not kept.

Genes (159): ADAM12 ADAMTS20 ADGRL2 ADPRM AKR1C4 ALDH1L1 ALDH3A1 ALX1 ANKRD30BL ANKRD33B ANKRD36C ANXA2R ARHGAP28 ATP6V1H BACE2 BMAL1 BMP4 C1QL1 CADM1 CADPS CAMTA1 CAPRIN2 CCT8L2 CD9 CDH6 CDKN2A CLDN6 COL12A1 CTNND2 CXCR4 DGKD DIRAS2 DNAL4 EFNA5 EGFR ELN ELOVL4 ENTREP2 EOMES ERCC6L2 EYA4 F3 FABP5 FAM135B FANCI FEZF1 FGF12 FOXA2 FOXC1 G2E3 GADD45G GALNT13 GCLC GDNF GNAS GPR157 GPR37 GPR39 GPRIN3 H6PD HAS2 HES1 HKDC1 HMGA2 HNF4G IARS1 IER5L IGFL3 IGFL4 INSIG2 JUN KLRC3 KPNA2 KYAT1 LBR LHX5 LRP11 LSP1 LYPLAL1 MAFG MAGEB5 MCAM MCUB MELTF MEOX2 METTL25B MPPED2 MRPS30 MTPN NCAM1 NCAM2 NEU4 NKD1 NOVA1 NPY2R NUDT12 OGA OPHN1 OR14I1 P2RY1 PEDS1 PHLDA3 PIWIL4 POTEG POU3F3 POU5F1B PRR11 RALYL RHOH RPS12 RYR3 SACK1B SDIM1 SEMA5A SLC14A2 SLC25A48 SLC26A4 SLC30A1 SLC49A3 SLCO5A1 SNURF SOX11 SPATS1 SPRY4 SSTR2 SSTR5 SWAP70 TBL1XR1 TBX3 TBX5 THAP12 THBS2 TICAM2 TIPARP TMEM182 TMEM209 TMEM220 TMEM270 TMPRSS13 TMPRSS15 TNFRSF12A TP73 TRIM44 TSKU TSPAN32 TTC39C TXNRD1 VAV3 VIPR2 WNT5A WNT5B ZFP36L1 ZFYVE26 ZIC1 ZMAT3 ZNF33B ZNF540 ZNF571 ZYX
Column: ncomms13197-s6.xlsx-Sheet1-Unnamed_7
Caption: Supplementary Data 5LncRNAs showing consistent altered expression in relation to mutational driver events. The table lists all associations replicated in at least two different cancer types (P < 0.001 and absolute expression change > 1), and also shows the degree of co-expression with neighbouring coding genes (nearest up- and downstream neighbours plus any coding genes within 100 kb)

Genes (949): ABCA4 ABCA5 ABCB6 ABCC1 ABCC3 ABHD1 ABI3BP ACBD7 ACCS ACSL5 ACSS3 ACTL8 ADAM23 ADAM33 ADAMTS14 ADAMTS15 ADAMTS20 ADAMTSL4 ADD2 ADGRG2 ADH7 ADORA1 ADRA2C AEBP1 AEN AFF2 AGBL2 AHNAK2 AK4 AK7 AKR1B10 AKR1C1 AKR1C2 AKR1C3 ALDH3A1 AMIGO2 ANGPT1 ANKRD34B ANKRD35 ANKRD45 ANKRD53 ANO5 ANXA1 ANXA2 ANXA5 AP1S3 APBA2 APCDD1L APOBEC3B APOBEC3F AQP5 ARAP3 ARHGAP26 ARHGEF19 ARL4A ARL9 ARMCX4 ARPP21 ARSD ARSF ARSJ ARSL ARX ASB4 ASPH ASRGL1 ATG9B ATOH8 AUNIP AVPI1 AXIN2 AZGP1 B3GNT5 B3GNT7 BAP1 BARX1 BCAT1 BCL2L10 BEAN1 BEST4 BHLHE40 BIRC3 BIRC5 BMAL2 BMP2 BMP4 BRSK2 BUB1B C12orf56 C1QL1 C1RL C4BPA C6orf141 C9 CA3 CA4 CA5B CABP4 CABYR CACNA2D2 CACNG4 CALCRL CALN1 CAMK2N2 CAPN6 CARD11 CARD19 CASP4 CAVIN1 CBLN3 CBR1 CBR3 CBX2 CCDC160 CCDC170 CCDC71L CCDC8 CCL28 CCL8 CCND1 CCNE1 CCNE2 CD109 CD151 CD38 CD58 CD70 CDC20 CDC45 CDC7 CDCA2 CDCA5 CDCA7 CDCA7L CDCA8 CDH1 CDH4 CDH6 CDK5R2 CDKN1A CDKN1C CDKN2A CDKN2B CDON CDSN CENPA CENPM CENPW CEP112 CEP15 CEP55 CERS1 CES1 CES4A CFAP144 CFAP161 CFAP221 CFAP45 CFAP54 CFAP73 CFAP77 CFAP91 CFAP96 CFH CGNL1 CH25H CHADL CHAF1B CHGA CHI3L1 CHRDL2 CHST2 CHST9 CIBAR2 CILK1 CIMAP3 CIMIP2C CIMIP5 CISH CLDN1 CLDN10 CLDN5 CLDN8 CLEC18B CLEC3B CLEC5A CLIC1 CLSPN CMBL CMKLR2 CMYA5 CNGA3 CNIH2 CNTN3 COA6 COL11A1 COL16A1 COL28A1 COL2A1 COL9A3 CP CPE CPNE4 CPQ CPXM2 CSAG1 CSDC2 CSGALNACT1 CST1 CT83 CTAG2 CTF1 CTHRC1 CTRB1 CTSE CTSV CTTNBP2 CUL7 CXCL14 CYP27A1 CYP27C1 CYP2C8 CYP2W1 CYP4B1 CYP4F11 CYP4F3 CYS1 DBX2 DCDC2 DCSTAMP DDB2 DDIT4L DDX25 DEFB124 DENND2A DEPDC1 DERL3 DES DGKI DIRAS1 DIRAS2 DIRAS3 DLGAP5 DLL3 DMRTA2 DNAH5 DNAI4 DNAJC22 DNAJC6 DNALI1 DOK7 DPY19L1 DPYD DRC1 DRC2 DRC9 DRG2 DSCAM DSCAML1 DUSP26 DUSP4 DUSP6 DUSP9 DYNC1I1 DYNLT3 DYNLT5 EBPL ECHDC2 EDA2R EDARADD EDN2 EFEMP1 EFEMP2 EFHC2 EFNB2 EGFR EHF EID3 ELOVL2 EMILIN2 EMP3 EN1 ENTPD2 EPCIP EPHA10 EPHB1 EPHB6 EPHX1 EPO EPS8 EPS8L2 ERBB2 ETFB ETV4 ETV5 EVA1B EVA1C EYA2 EYA4 EZH2 F11R F3 F5 F7 FABP5 FABP7 FAHD2B FAM110C FAM111B FAM133A FAM169A FAM171A2 FAM177B FAM20C FAM86B1 FAS FBLN7 FBXL13 FBXO17 FBXO39 FBXW10 FDXR FERMT1 FGF17 FGF20 FGFRL1 FGG FKBP9 FMOD FNDC11 FOXE1 FOXJ1 FREM3 FRMPD1 FSIP1 FST FSTL1 FTL FUCA2 FXYD6 FZD1 G6PD GABBR1 GABRA3 GAD1 GAL GALNT12 GALNT13 GALNT5 GAP43 GAREM2 GAS1 GBX2 GCLC GCLM GDF15 GFOD1 GFRA1 GGACT GIP GJB2 GLIS1 GLRB GLT8D2 GMPR GNAI1 GPR137C GPR153 GPR156 GPR157 GPR162 GPR27 GPR3 GPRC5A GPRC5C GPX2 GPX8 GRAMD2A GRIA4 GRIK1 GSAP GSDMC GSDMD GSR GSTM3 GSTM5 GSTP1 GSX2 GYG2 H2AC12 H2BC11 H2BC17 H3C2 H3C8 H4C8 HCN2 HDHD3 HELLS HFE HINT2 HJURP HLA-G HLF HMGA2 HMGCS2 HMX1 HOGA1 HOPX HOXA10 HOXA11 HOXA13 HOXB13 HOXB3 HOXB7 HP HPDL HRH1 HS3ST3B1 HSPB6 IER3 IFITM3 IFNG IFT56 IGDCC3 IGF1R IGF2BP2 IGF2BP3 IGFBP3 IGFBPL1 IGSF11 IGSF21 IKZF3 IL1RAP IL20RA IL33R IL4I1 IL7 INAVA INHBA INHBE INMT INPP5D INSL4 INSYN2A IQGAP1 IRS2 ITGA8 JAKMIP3 JHY KATNAL2 KCNE4 KCNF1 KCNH3 KCNIP1 KCNIP3 KCNN4 KCNS1 KCTD14 KCTD16 KDELR3 KHNYN KIAA0319 KIF12 KIF18A KIF18B KIF20A KIF2C KIF3C KIF4A KIF9 KIFC1 KLHDC8A KLHL26 KLHL29 KLRC2 KLRC3 KRT18 KRT7 KRT78 KRT8 KRT86 L1CAM LAMA2 LCN2 LCTL LEF1 LGALS1 LGALS3 LGR5 LGR6 LGSN LHX1 LHX5 LIF LMTK1 LOXL4 LRATD1 LRGUK LRRC10B LRRC61 LRRC9 LTF LUZP2 LY6G6D LYNX1 MACROH2A2 MAGEA10 MAGEA12 MAGEA3 MAGEA4 MAGEA6 MAGEC2 MAK MAN1C1 MAOB MAP1B MAP1LC3C MAP2 MAP3K7CL MAP6 MARCO MARVELD1 MAST1 MATCAP2 MCM10 MCM2 MCM3 MCUB MDFIC MDGA1 MDGA2 MDK MDM2 ME1 MEGF11 MELTF MEOX2 MERTK MGARP MINDY1 MKRN3 MMP13 MMP14 MMP7 MN1 MNX1 MOCOS MORN3 MRC2 MROH2A MS4A14 MS4A7 MSC MSN MT1E MT1M MT3 MTAP MTHFD2 MTTP MYB MYBL2 MYCBPAP MYH7B MYL12A MYOF MYT1 NAGS NAMPT NBEA NCAPG NCAPH NCCRP1 NCF2 NCMAP NDP NEB NEIL3 NEK6 NEU4 NEUROD4 NICOL1 NKAIN4 NKD1 NKIRAS1 NKX2-8 NMNAT2 NMNAT3 NMU NNMT NOBOX NOTUM NPTXR NPY2R NQO1 NR0B1 NR2E1 NRIP3 NRXN2 NSMF NSUN7 NTN4 NWD1 NXPH1 NXPH4 OLIG2 OMG OPHN1 OPLAH OR4N2 OSBPL10 OSGIN1 OSMR OTUD1 P2RX7 P2RY1 P3H2 PABPC5 PANX2 PAQR4 PBK PBRM1 PBX1 PCBP3 PCDH15 PCP4 PCSK1N PCSK5 PCSK9 PDE3A PDGFA PDGFD PDGFRL PDLIM3 PDLIM4 PDPN PDZD7 PEBP4 PELI2 PGD PGF PHACTR3 PHETA2 PHLDA3 PHOX2B PHYHIPL PIANP PINLYP PIPOX PKMYT1 PLA2G2A PLA2G5 PLAAT5 PLAC9 PLAT PLEKHF1 PLEKHG1 PLIN5 PLK1 PLP2 PLPPR1 PLPPR4 PLS3 PMEPA1 PNCK PNMT PNPLA3 PNPLA4 PODNL1 POGLUT3 POSTN POU4F1 PPIC PPL PPM1J PPP1R36 PPP2R2C PRICKLE3 PRIMA1 PRPS2 PRR11 PRR29 PRRX2 PRSS12 PRSS22 PSRC1 PTCHD4 PTGFR PTGIS PTGR1 PTH1R PTPRS PTTG1 PTX3 PYGL QNG1 RAB32 RAB34 RAB36 RAB37 RAB6B RAD54L RADX RAMP3 RANBP17 RARRES1 RARRES2 RASL10B RASL12 RB1 RBP1 RCOR2 RDM1 REM1 RFLNA RGN RGS14 RGS22 RGS6 RHBG RHOD RIBC2 RIC3 RIN1 RIPK4 RNF135 RNF157 RNF43 RORB RPH3A RPL39L RPRM RSPH4A RUBCNL RUNDC3A RYR3 S100A13 S100A4 SAA1 SAA2 SACK1D SACK1G SAMD5 SARDH SBK1 SCD5 SCGB1D2 SCGN SCN9A SDC1 SDIM1 SEC61G SEL1L3 SEMA6C SERP2 SERPINA3 SFTPD SGMS2 SH2D2A SH2D4A SHD SHH SHISA6 SHISAL1 SHROOM3 SLC12A1 SLC12A8 SLC13A5 SLC16A11 SLC16A4 SLC1A2 SLC22A11 SLC25A24 SLC25A27 SLC25A43 SLC26A4 SLC27A3 SLC2A10 SLC30A2 SLC38A11 SLC43A3 SLC44A5 SLC47A1 SLC47A2 SLC4A11 SLC4A3 SLC7A11 SLC7A2 SLCO5A1 SLPI SMC1B SMCP SMIM10 SMOC1 SMYD2 SNAI1 SNAP25 SNCA SNORC SNTN SOCS2 SOCS3 SOHLH1 SOST SOWAHA SOX6 SOX8 SP5 SP8 SPAG17 SPAG4 SPATA17 SPATA18 SPEF1 SPOCK1 SPP1 SPRY1 SPRY2 SPRY4 SRPX2 SRRM3 SRXN1 SSC5D SSH3 SSTR1 SSTR5 STAG2 STEAP1 STEAP2 STEAP3 STOX1 STRA6 STX1B STXBP1 STXBP6 SULF2 SUN3 SUSD4 SUSD5 SWAP70 SYNC SYNGR1 SYNGR3 SYNM SYT9 SYTL5 TACR1 TAFA3 TAGLN2 TAGLN3 TALDO1 TBKBP1 TC2N TCEA3 TCF19 TCF7 TEAD3 TEKT1 TESC TEX26 TFDP1 TFPI2 TGFBI TICRR TIMP1 TKT TLCD3B TMBIM1 TMC4 TMCC2 TMEM100 TMEM116 TMEM119 TMEM132C TMEM158 TMEM179 TMEM190 TMEM220 TMEM221 TMEM270 TMEM61 TMEM67 TMPRSS3 TMT1B TNFAIP6 TNFRSF10C TNFRSF11B TNFRSF12A TNFRSF19 TNFSF11 TNFSF9 TNK2 TNXB TOM1L1 TPPP3 TRIM29 TRIP4 TRIP6 TRPM3 TSC22D1 TSHR TSPAN7 TSTD1 TTC12 TTC23L TTC28 TTK TXN TXNRD1 UBE2C UBE3D UGT1A6 ULBP3 UPK1B VANGL2 VASH2 VASN VAV3 VCAM1 VSTM2B VSTM2L VSX1 VTCN1 WDHD1 WDR76 WFDC2 WNT16 WNT4 WNT5A WSCD2 XKR8 XKRX YPEL3 YPEL4 ZDHHC23 ZFHX4 ZFR2 ZIC2 ZNF229 ZNF385C ZNF423 ZNF433 ZNF471 ZNF488 ZNF560 ZNF676 ZNF804A ZNF98 ZNRF3
Column: ncomms13197-s3.xlsx-Sheet1-Unnamed_2
Caption: Supplementary Data 2Coding genes showing altered expression in relation to mutational driver events. The table lists all associations replicated in at least two different cancer types (P < 0.001 and absolute expression change > 1)

Paper: PMC5093340
